Gene lists read by software from the paper's tables and supplementary files (Rummagene). Names were converted to human gene symbols, whatever the organism studied; row order is not kept.

Genes (36): RAD23B RPA3 XPA ERCC8 MLH3 MMS19 MSH4 MSH5 CDK7 PMS1 PNKP POLL DDB2 ERCC2 XPC ERCC5 MSH2 ERCC6 POLD3 TREX1 CCNH LIG1 DDB1 RPA1 MSH6 SLK MLH1 PMS2 RAD23A ERCC1 MSH3 ERCC3 ATXN3 ERCC4 XAB2 BRIP1
Column: media-1.pdf-0-Unnamed_1

Genes (46): RAD51D RAD51 LIG4 POLB NEIL1 TDG NEIL3 SMUG1 ATM NTHL1 APEX1 PARP3 MPG TOP3A XRCC1 APEX2 RAD51C RAD54L BRCA2 OGG1 PARP1 RFC1 XRCC6 PARP2 FEN1 MRE11 RAD50 PRKDC XRCC5 ATR LIG3 EXO1 BRCA1 RAD51B MUTYH RAD52 NEIL2 CCNO MGMT UNG XRCC4 DMC1 XRCC2 TOP3B XRCC3 RAD21
Column: media-1.pdf-1-Unnamed_0; media-1.pdf-2-Unnamed_0

Genes (6): MSH2 PMS2 MLH1 MSH3 HPRT1 MSH6
Column: media-1.pdf-3-Primer

Paper: PMC11118483
